Source: Rummagene, which extracts columns of genes from supplementary tables. Genes are given as human symbols even where the study used another organism, and not in the table's order.

Genes (10): CST1 CST4 KRT20 KRT6A LY6D MSMB MUC5B OLFM4 PGC REG1A
Column: 12967_2024_5670_MOESM5_ESM.xlsx-Sheet1-Unnamed_0

Paper: PMC11445937
